Paper: PMC2648777
Gene lists read by software from the paper's tables and supplementary files (Rummagene). Names were converted to human gene symbols, whatever the organism studied; row order is not kept.

Column: 1471-2105-10-S1-S63.nxml--Parameter_symbol
Caption: The partition result is showed in Table **6**  Entropy partition result of rats dataETCRHACTHGCALD
Genes (14): ABCD1 C3 C4A CD4 CD8A CRH ELANE GC IL10 IL1B IL2 IL6 POMC S100A6
